Paper: PMC11250876
Gene lists read by software from the paper's tables and supplementary files (Rummagene). Names were converted to human gene symbols, whatever the organism studied; row order is not kept.

Column: main.nxml-Table_1-Gene
Genes (6): FDFT1, FNTB, GAPDH, GGPS1, HMGCS1, MVK
